Paper: PMC8990291
Source: Rummagene, which extracts columns of genes from supplementary tables. Genes are given as human symbols even where the study used another organism, and not in the table's order.

Column: CAS-113-1497-s006.docx-0-Antibody
Caption: The primary antibodies used in this study are listed in Table **S1**  Table S1–S6  Click here for additional data file
Genes (7): ALDH1A1, CD4, CD44, CD8A, FOXP3, MSR1, MUC1
